Paper: PMC9117253 (part 2 of 3)
Source: Rummagene, which extracts columns of genes from supplementary tables. Genes are given as human symbols even where the study used another organism, and not in the table's order.

Column: 41467_2022_30376_MOESM13_ESM.xlsx-Supplementary_Figure_5a-Gene_names
Genes (719): ATL2, RPS4X, PES1, NELFB, BAZ1B, TMEM109, H3C15, PLXNB2, FLOT1, CD44, GCN1, MYO1D, JAK1, CASK, RAN, ZNF518A, SMC1A, CDK9, FASN, TRIM43B, PIP5K1A, MKI67, CCT3, POLE, YWHAZ, GTF3C4, RECQL, USP6NL, KRT18, WDR18, GNB1, RPL7, CENPL, SLC39A10, ADPGK, DERL2, ANXA1, POLR1A, INTS3, XRN2, TUFM, INTS8, APOBEC3B, HNRNPF, GTPBP4, SEC61B, MED24, ACLY, RFC1, RPN2, IPO7, UBE3A, POR, ARID5B, MMP14, ABHD12, GLE1, DNAJB2, IARS2, SOD2, SRRM2, NOC4L, MEPCE, RPL4, LSS, RPS8, PRKCI, RBCK1, NRAS, PLRG1, SLC27A1, AP3M1, UTP4, NUP85, POLR1E, LARS1, SLC39A14, RLF, GNAI2, ZMYM4, PUM3, EFTUD2, CETN2, SNRNP200, PWP2, GALNT2, CFL1, NUP88, TMEM43, SEC22B, LYN, ZIC3, TTC21B, SETDB1, ACTN1, SQSTM1, ZC3HAV1, PPP1CA, CTNNB1, CADM3, CDC5L, ITCH, CYFIP1, ITGB1, XRCC5, HNRNPM, AP2A1, LEMD3, PSMA2, ABCB7, AFG3L2, BLM, EIF4A1, TRIM49D1, FDFT1, SFXN1, PDS5B, MARS2, NUP160, NDUFB11, YARS2, USP5, VTI1B, PTPRF, PHIP, LMAN1, SMARCC1, FASTKD4, ELOVL1, POLR2A, HSPB1, H2AC21, NSUN2, CTNND1, ACSL4, CLINT1, WDR3, CCDC14, GPC1, WAC, NPLOC4, EPB41L5, DUSP11, SEC61G, MAGED1, PSMC5, MGST1, PIGS, ZBTB40, FBXO11, EIF4G2, PLD1, PCNA, MAN2A1, PRAME, COMT, NDUFA9, PLOD1, EIF3A, BIRC2, NUP43, DDX39A, RPL14, ARMC10, PSMC3, TAP2, TEX10, RPL5, PRPF8, HSPA8, EPRS1, RPL9, LDHB, SON, AHCTF1, PCID2, BCAM, PAFAH1B3, VCP, DHRS2, BABAM2, COX4I1, RBBP4, LPCAT1, WDR36, RRP12, EPS15, PARP1, FAM20B, VDAC3, LAMTOR1, PHB1, USP7, ILF2, TCP1, KPNB1, RAD23B, SPANXB1, CENPC, CDC50A, LLGL1, RPN1, SART1, TRIM25, RPL13, COPA, CSNK1G3, MYH9, CHMP4B, EGFR, VAMP3, MSN, UIMC1, NUP210, HIP1, RAB8B, EIF3L, TRIM32, PRICKLE3, CCDC50, HCFC1, PCM1, FOXG1, MYBBP1A, NKD2, H2AZ1, BCL2L1, NOTCH2, YES1, AAAS, SFPQ, NUP58, GET4, SYNCRIP, EPHA2, ZW10, HADHA, NCLN, AMIGO2, GOLGA7, DNAJC13, WDR1, ZNF451, CYP51A1, SMPD4, CCDC47, ERAP1, SQLE, PAM, MSH6, DNAJC10, CPSF1, SCP2, USP22, PDCD11, DHX15, RHOT2, CBX3, PRR11, HNRNPA3, MCM4, PCLAF, CYRIB, AP2A2, IQGAP3, PRPF6, SCFD2, SMARCA5, CDC20, GDI2, SPOP, RTCB, NUP107, ZNF638, SEL1L, NUP133, TRIM49B, ITGA2, PSMC1, TSLIG3A, UGGT1, RAP1A, PSMD4, FNDC3B, SLC1A5, SF3B3, MACROH2A2, NONO, SERPINH1, RACK1, EMC1, OGDH, IGF2R, HERC4, HNRNPA2B1, CREB5, HNRNPU, HSPD1, CACHD1, TOM1, EIF3B, RRBP1, TRIP12, MYO1C, PELP1, CCT6A, PKP2, LSG1, ERGIC2, SYNE2, AP2M1, COPG1, CEBPZ, ACTN4, SYMPK, NUP62, ALDH18A1, IFI16, MAF, MDN1, PDCD6IP, GNA13, EEF1G, LMNA, NAT10, GRN, SLFN5, MAGT1, HSP90AB1, HNRNPK, LAMB2, UTP6, NUCLEOLIN, TMX3, SPTAN1, NOC3L, BCLAF1, NOL11, RPL7A, GNAI3, RNF111, TUBB4B, PHLDB2, WDR75, CCAR2, PSMC2, RAB34, DTX3L, CSPG4, MT-CO2, HMOX1, PACSIN3, TFRC, PRAF2, ITGB5, KDM5B, CS, POLR1B, THOC2, HSPH1, RPS3, MORC3, AP2S1, ADRM1, MATR3, RPS10, FAF2, AXL, YME1L1, STXBP3, SND1, MICAL2, FNDC3A, CADM4, ZFR, FAM111A, CEP128, NBAS, RBM15B, WBP2, MCAT, FBL, NOP56, VGLL3, H4C1, HSPA9, ACSL3, RBBP6, NFKB2, MYO1B, XRCC6, DHX30, ATAD1, DDX56, STEAP3, HSPA4, CYP20A1, RPL3, VDAC1, RANGAP1, OSBPL10, MAGEB2, NEDD4L, HNRNPC, HSD17B11, CCT5, ESYT1, NSFL1C, RPSA, TAP1, STAG2, RAD21, KPNA2, WDR43, SCAMP3, ASXL1, PARP12, CALCOCO2, EPB41L2, DLG5, ZC3H14, EPB41L3, DCAF13, BRAT1, HSD17B4, JOSD1, ATP1B3, SUPT16H, HP1BP3, PLOD3, NUP155, RPL19, CDC23, MDH2, KIF23, DDB2, RPL15, SLC25A3, RRP1B, GANAB, CPSF3, AGPS, VAMP7, PKM, XAB2, ADAR, GTF3C1, M6PR, ASXL2, ZNF384, PCBP1, MIS18BP1, CBX5, NCEH1, MTCH2, STT3B, SUN2, RPL18A, NES, AHNAK, PSMD2, ALDH3A2, ADNP2, NCAPD2, ACTG1, MFN2, SKIL, ILF3, PSAP, MAGED2, NUP98, CCT4, LDHA, HIP1R, HELZ, ATP5F1B, H1-2, ABHD16A, SUN1, FAS, VIM, CKAP4, RHOG, ADAM10, GEMIN5, PHF6, RPS7, FAP, IGF1R, CDH2, ANKFY1, PPP1CB, ITGA3, GNAS, RERE, PARP14, DDOST, FLNB, PI4K2A, SCARB1, AUTS2, ESYT2, PGRMC1, NUMA1, PSMD3, RANBP2, ASNS, GDPD1, HSP90B1, TRIM49C, NFXL1, ZNF652, H1-1, NOL6, MOGS, TOP2A, MEAK7, MORF4L1, TNPO1, SF3B1, USP33, FASTKD5, MACROH2A1, SPART, ERGIC3, PSMC4, TUBA1B, SH3BP4, PNN, ARID1B, NCKAP1, TOP2B, ABCD3, ATP6AP1, HNRNPR, ARMCX2, ENO1, CAVIN1, POLR2B, PLK2, DHX9, STT3A, RSBN1, RPL10, TOMM70, SMPDL3B, MAP3K1, RAI14, ITM2B, TCAF1, UTP18, HNRNPDL, CBX1, STX12, TOPORS, ADNP, AFF4, H1-0, MOV10, ASPH, LEMD2, NOP58, SP100, GTF2I, MET, CHD4, KIRREL1, CYB5B, TRMT1L, SLC30A7, DDX5, PBXIP1, LRRC59, ERLIN1, NPM1, PODXL, OSBPL8, RPL10A, RPL6, U2AF2, ELAC2, RACGAP1, RAB10, TONSL, MFN1, MTREX, DNAJA1, ATAD2, SUMO1, IGF2BP2, OCLN, SSR3, PARP16, SCARB2, ABCF2, MACF1, RBM7, FLNA, SLC12A7, SUMO2, RTN3, AQR, TRAM1, PSMA4, SSR4, CCT8, SPTLC1, RSL1D1, UBA1, MTCH1, ARL6IP5, NUP93, AFDN, RAD18, RMND1, ONECUT2, FLNC, TDP2, AMOT, TUBB, RPL8, CYB5R3, RPS2, MRC2, RPS27A, NUP205, IST1, DNAJC1, USP3, TJP1, PIGK, DEGS1, DDR2, SNAP23, ODF2, VIRMA, MCM2, RRP1, NOC2L, GALNT7, SLC12A2, AP2B1, LMNB2, GLYR1, NEDD8, MYO19, ZNF512, DHCR24, RPS20, NOP2, TRIM28, IMPDH2, DKC1, PLOD2, VRK2, TRAF2, CAD, MAP4K4, EMD, FTSJ3, COPS3, STX3, NUP188, PTK7, GAPDH, HK1, CLTC, RBM14, NCOA4, SENP1, ABHD6, QSOX2, EEF2, CCT7, SPTBN1, CDK1, PGRMC2, LMAN2, PARP9, IQGAP1, PDS5A, SPTLC2, TMEM209, MVP, L1CAM, NCSTN, HACL2, ATP6V0D1, PKP4, NECTIN2, EPS15L1, H2BC11, TRIM27, LMNB1, ERBIN, RNF19A, CCT2, PHB2, PEX3, SLC27A4, GNA11, SP140L, CBLL1, CDC27, INTS14, FAM241B, XPC, PLEC, ORC3, CTNNA1, FMNL3, TMED9, DDB1, SMC3, HSDL1, ZNF644, MCM7, DDX21, TARDBP

Column: 41467_2022_30376_MOESM13_ESM.xlsx-Supplementary_Figure_5b-Gene_names
Genes (1773): UBE3A, DYNC1I2, AP5Z1, HMGCR, SLC25A10, TUBB, ARHGEF40, TOMM70, CBX1, YWHAE, NONO, TCP1, USP10, STAU2, RAN, ROBO1, GET3, TM9SF4, SMARCAD1, HNRNPK, CYB5B, MYO1C, DUSP11, MACROH2A1, JUP, RALY, OARD1, ESYT1, AAAS, SCRIB, CYFIP1, CARM1, CSRP1, LIMS1, JOSD1, AHCYL1, SUPT16H, NFKB2, DCLRE1B, WDR36, SEC61B, LGALS1, PRKAA1, TTC38, ITM2B, CREB5, RPL12, TP53BP1, MAP3K1, MEMO1, COX4I1, SCARB1, FDPS, MYG1, CMIP, GTF2H4, RIN1, MOV10, ACAD9, MPST, RERE, CENPQ, VDAC1, KLHL25, GNAI2, RANGAP1, TMEM209, TRAM1, SLC4A1AP, NECTIN1, DCLRE1A, ARID1B, ACTN1, MYC, SEC24C, CBX5, MORC3, UIMC1, ECT2, EPRS1, CASK, RDX, DERL2, EPB41L2, CADM3, ERCC3, CCND1, H2AC20, GPS1, AHDC1, PARP10, SAAL1, HNRNPD, PTPRF, TRIM28, WDR18, MRPS7, WDR1, N4BP1, HCFC1, NUP205, WDHD1, BUB1, GEMIN5, LPCAT1, PARP4, H2AZ1, FLOT1, MMS19, STX3, RNF168, HMOX1, KIF2A, GALNT2, LAMC1, TRIM47, WDR12, TRAFD1, PIK3C2A, CDC6, AP2S1, PSMA1, HAUS5, RPS3, RBM4, RPL14, NUP153, CHMP5, ASH2L, LMNA, INTS11, CFL1, ZC3H7A, CPSF3, DGKD, CCDC85C, RIMOC1, NOC4L, INTS7, ARAP3, RRP12, UBXN1, DROSHA, XRCC6, ZBTB20, ZFYVE1, DNAJC1, TUBB2B, SLC12A2, RBM14, ELAVL1, ABCB7, TOPORS, RIGI, SNU13, TTC21B, RBBP4, CEP57, TAB2, YME1L1, PSMA5, EXOSC7, LPGAT1, POLR2A, HNRNPF, ATXN10, EXD2, LLGL1, CCND2, ACO2, IQGAP1, ZMYM2, NECTIN2, LAMB3, SPTLC2, TARDBP, FNDC3B, LRWD1, PBXIP1, MPP7, MTX1, FAF1, PRPF6, H4C1, RPS20, LDHA, HSPA4, VCPIP1, IFIT5, CNN3, USP11, TASOR, LOXL4, LARS2, STRAP, MIOS, CUEDC1, CFAP36, SPTLC1, KIF23, HNRNPLL, LARS1, NKRF, KNL1, CDC25C, BUB3, CDT1, PSMA7, FIGNL1, ELAC2, PLOD1, CDKN1A, MSANTD4, DUS3L, RBM25, SLC12A7, MINDY3, SMAD2, EIF3F, SMPDL3B, CBX3, CDK11A, RPL9, STXBP4, TOR1AIP2, PAICS, RPL5, MAN2A1, SDCBP, FAF2, PPP1CA, SUGT1, DAXX, UBE2G2, FAM20B, CLIP3, ARFGAP1, YWHAZ, DHX30, PLEKHO1, MRPS27, MIS18BP1, IFI16, IARS2, FAM111B, OGDH, ELP3, PXN, FNDC3A, MACROH2A2, PPP1CB, ZNF638, SEL1L, DDX39A, MICALL2, GRB10, RECQL4, PTPN23, FUT8, EIF2A, IFT140, EIF4G2, RACK1, GNG12, THOC2, ILF3, SSR3, PLXNA1, GMPS, DCAF1, CEP128, HNRNPDL, SCAMP3, RPL4, MTUS1, TCAF1, TENM2, VAMP2, HJURP, RNF220, RBMX, PACSIN3, TMEM256, AIMP2, DDX46, VGLL3, SSRP1, NOC2L, PHB1, STAM, ANO6, RELL1, GTF3C2, ERBB2, EIF2D, FTSJ3, CHAF1A, MSH6, DDX1, POLD3, BUB1B, SSB, NDUFB11, INTS13, MFN2, COIL, HIF1A, SRRT, BCL2L1, DFFA, YWHAQ, CPNE3, CENPU, OBI1, SLC27A4, NES, FHL1, ACP1, RPS23, ASNS, ENO1, ADNP2, CAMK2D, PSAP, ARL6IP5, PSMC2, TRIM59, PPP4C, ZNF462, MBNL1, GANAB, HSP90AB1, SP100, SUN2, ERGIC3, KHNYN, NXF1, TMEM109, RPS4X, TAF6, GCLM, RNF213, TMEM258, M6PR, UTP18, RAD18, PRR11, PGD, POLR2B, SNW1, POLA1, PPIL4, LMNB1, CCT7, RLF, IDI1, SUGP2, ABCB1, KPNA6, HSPB1, GAPDH, MBD1, SIRPA, ARL8B, ACBD6, RPP30, SLC30A7, TUBA1A, RNF2, ZYG11B, TXNIP, ANKFY1, CACYBP, CDK4, FASTKD5, KIN, RPL6, USP1, CDKAL1, NR3C1, GSTP1, PALS1, ZFYVE16, H1-1, CSDE1, CENPF, ACO1, LRRC41, BCLAF1, TTK, RYBP, RFC2, DDX5, CHD4, LYN, PRAF2, YBX3, QNG1, KIF18A, POLR1E, MAF, STAG2, RPL8, PKM, HSPA9, PWP2, CDC37, ZYX, SENP5, CYP51A1, ANAPC7, SUMO3, PES1, ANKHD1, ATP5F1B, USP16, NFE2L2, P4HA1, LRCH4, NUP43, PLD1, TUBA4A, CCT4, POLR3A, MCM3, VCL, SF3B1, ITGB5, NEDD4L, IQGAP3, ANXA1, NFE2L1, HACL2, PNMA1, INTS8, RBM15B, RNGTT, PHGDH, STX10, OTUD5, INPPL1, USP48, RALA, TRMT1, IDE, IKBKG, TAX1BP1, RAPGEF6, RAD54L2, MYO19, CHMP4B, PRIM2, CSNK2A2, ABHD16A, VPS41, MATR3, SEC61A1, CTH, PARD3, EIF3K, ILKAP, UTP4, RNF14, SPANXB1, THOC1, DHFR, NOP9, HNRNPH2, L1CAM, DHX32, PTPN1, GTF3C5, CEBPZ, NEDD8, INTS1, GLI2, ILK, NDUFA9, PLRG1, NFXL1, MED23, NOL11, DDX11, RBBP6, SLC27A1, NOVA2, NDUFB5, DDX52, CORO7, PTCD3, FBXL18, RPL21, PRIM1, EIF3A, TRAP1, TAGLN2, RPL27, SFXN1, U2AF2, FGFRL1, RPL13A, HMCES, TGOLN2, ZC3H14, TWF1, HADHA, RAP1A, TNIP1, MED24, FBXL17, NBR1, DNAAF5, IFIT3, CYB5R3, DNMT1, LAMB2, CBX2, OPA1, EPHA2, BBX, ARIH2, PAM, EIF5, PATJ, CTBP2, ADRM1, MTCH2, GTF2H2, SMPD4, MICAL2, GNAI3, TRIM32, ZW10, SNRNP200, ABCC4, MYBBP1A, OGA, MGST1, PCBP2, TMX3, BTAF1, DNAJC30, RRAS, MAVS, ATAD1, KIF22, ACTG1, SEC13, FAM241B, HERPUD1, MAGEB2, SMC1A, GEN1, ACTL6A, PHF8, POLI, FANCI, KDM4A, GCN1, KRI1, PCLAF, FTO, POLD2, PARP9, H1-2, ACTR3, COPB2, CUL4A, NSUN2, HP1BP3, DDX43, UNC13D, NOSIP, RNF169, KHSRP, SKIC2, RNF216, AGO2, ERCC6L, TJP1, XIAP, ITGA5, TLE3, SEH1L, STAT3, CADM1, EPS15L1, RPL23, GLYR1, SNX3, TRIM43B, VAMP7, DDX50, XPC, DHRS2, PNN, HNRNPR, PLK1, ABCF2, AMIGO2, RHOG, DPP3, SPAG1, SND1, TAP1, TRMT1L, COMT, PCGF6, RPN1, RFWD3, KIF20A, PARP14, CSPG4, PEX5, ARMCX2, HSDL1, CD44, STXBP2, DCAF13, ATP6V0D1, POLDIP3, SMS, RAB3B, MGA, QSOX2, MAP4K4, GTF2B, COPA, MCMBP, SNRPD2, SLC25A3, TTI2, PRMT1, SF3B2, GPKOW, SREBF2, HNRNPC, SLX4, STX12, SAE1, PLOD3, WAC, NFX1, PPP2R1A, EMD, ATP6V0C, UBAP1, INTS4, TRIM27, TUBA1C, TIPRL, NUCLEOLIN, DNAJC13, CSRP2, PHLDB2, TSTD2, YARS1, STAM2, TUFM, TLN1, PDCD2, CDK9, NAB2, AHCY, DDX20, PSMD4, PTPN13, PLXNB2, CASP2, AP1M1, PRC1, L3MBTL3, HELZ, STT3A, SHMT1, ALOX5, MTHFD1, GTF2A1, TRAF2, DLG5, ZNF518A, TRIP6, SYNCRIP, TONSL, CHD1L, VRK2, AFG2A, PRDX1, OCLN, AGPS, CCNT2, CCNY, RBM39, SMARCA5, PI4K2A, ZNF512, CNN2, EDC4, HNRNPA2B1, ACTN4, ADAR, AARS1, CEP192, SYNE2, ZC3HAV1L, TUBA3E, NUP54, BABAM2, RPL19, CRYAB, DCAF7, ATIC, LPCAT4, ZNF711, MCM7, FBXO3, RAVER1, SUPV3L1, ZNF644, RPS2, RFC1, DHX36, RPL10A, GNA13, PSMC5, TRMT2A, RTF2, MYH9, GSTK1, DSTN, ASPH, DNAJB14, PHC1, RECQL, AKAP1, HIP1, SKP2, MAGED2, FBL, PTPN2, AP2B1, BRCC3, SLTM, FKBP9, SRBD1, CD40, EEF1D, SH3BP4, CSRP3, MYH10, FBXL6, ZC3H18, LZTS2, CAVIN1, GTF3C4, POLE2, TXNRD2, RUSF1, PDLIM7, UBTF, RBP1, ZC3H7B, SRRM2, AFDN, METAP1, GTPBP4, PPA1, CS, TRIM49C, ANP32E, UTRN, EXT2, FKBP8, CLTC, CEP78, CTNND1, MYO1D, FLYWCH1, TMEM201, PDS5B, DCBLD2, SF3B3, ACTR2, CCDC77, MCM6, TOM1, DKC1, USP37, LAMP2, MTFR1L, SARDH, NCKAP1, ANAPC5, PPID, G3BP1, MORF4L1, UBAP2, WDR3, RAB10, ANKIB1, USP5, NOTCH2, DNTTIP2, EFNB1, BCCIP, CCT6A, IPO4, PVR, IPO7, NPM1, BARD1, CDC20, EIF3B, ARL14EP, ARL1, PSMC3, KDM4B, NCSTN, USP6NL, GTF2H1, CCDC14, TRIM49B, APOBEC3B, KMT5A, CMSS1, LARP4, USP36, ITGA3, ZNF384, GGA3, CHUK, SFPQ, CDH2, RRP1, ZNF185, CUL1, PRAME, KPNB1, ZMYM4, PDS5A, GHDC, DDIT4, ZNF598, GADD45A, TUBA1B, UBXN7, UBE4B, CDK1, RPS27L, CPSF1, NCEH1, CYC1, KDM1A, DDX21, FOXM1, SPATS2L, CSNK1G3, PRKCI, ARVCF, OSBPL10, SQSTM1, BHLHE40, LRRC14, RABGEF1, MARS2, ANKRD28, NDUFB8, LPP, CETN2, RPL18A, CUX1, FCF1, KPNA2, RFC5, KIF4A, PPP2R1B, CDC16, PIAS1, CELF1, DDI2, EIF3I, HSP90B1, PDCD11, WRNIP1, MED16, TRABD, CNOT8, DERL1, PSMA2, POLD1, IGF2R, ZNFX1, NUDCD2, CTR9, TOP2A, RFC3, NAA40, HNRNPU, PSMC6, PIAS4, PCBP4, PLOD2, PUM3, MCM2, STXBP3, ALDH3A2, FLCN, PHB2, TRAF4, STT3B, UQCRC1, FASTKD4, PTPN12, DZIP3, ABHD6, SRSF3, FSCN1, SRGAP2, SERPINH1, C1orf35, SOWAHC, FBRS, TSR1, VPS13C, BAZ2A, TMEM106B, USP7, TMED9, MDH2, WDR43, USP54, ZC3HAV1, TOMM40, GALNT7, H2AC21, NUMA1, NUP62, GDPD1, MCM5, SPART, PPM1G, EIF3L, INTS14, ACSL4, PIGK, ENC1, KPNA3, CLK1, CTNNB1, PCBP1, MDN1, TTLL12, ELF2, ONECUT2, ARHGEF2, PSMC4, AMOTL2, HNRNPA3, FPGS, NUDT11, ARIH1, PICALM, EPB41L3, AHCTF1, AUTS2, FEM1B, PDXDC1, TNS3, DPF2, RPL7, RPS16, DDX17, KLHL11, TEX10, SPTBN1, EMC1, TRIM5, SART1, XPNPEP1, INTS10, PGRMC2, RPS7, RRP1B, ALMS1, CIAO1, MTA2, PTGES3, DNAJC10, CYP20A1, ACOT2, EPS15, TPM1, YES1, GPC1, RNH1, RPN2, AFG3L2, WBP2, FASN, RTCB, KLF10, PDCD4, PPP1R8, ARPC1B, NAPG, SH3PXD2A, AP3M1, DGKE, PSMD12, TBCE, ATP1B3, PCID2, BANF1, API5, TRIM68, PSMD3, ALDH18A1, SNX8, URB2, PYCR1, SRP72, GNA11, CENPB, UBAC1, ECE1, SP140L, KIFC1, XAB2, ASH1L, CDC50A, CCT5, USP4, NOP56, AP2M1, USP19, H3-3A, THOC6, IKBKB, SAP30BP, AARSD1, SELENOS, DNAJB2, ITGB1, FBXO22, NCOA4, GNL3L, TOPBP1, ATP13A1, TFRC, GOSR1, ZNF318, EIF3M, PELO, NBAS, TRAF1, SMC5, PKP4, CPSF6, ZNF451, NUP93, CYCS, IK, VPS16, KRT18, CDC27, SNIP1, SETDB1, PLEKHF1, ECD, NUB1, VIRMA, TRIP4, CUL3, RBM17, HLA-A, BHLHE41, KAT7, CLIC1, PAFAH1B3, SEC22B, RXRB, RSBN1, PTOV1, FLNA, SRM, MAGEC1, MSN, ACSL3, PFN2, HIP1R, PMS2, LSG1, ACACA, MACF1, XRCC5, WDR75, DDX51, PRDX5, METTL13, DDX31, SCP2, RPS24, NOP2, RPS8, HSPA8, PSIP1, SART3, OSBPL3, AGO3, DTNB, FBXW11, HNRNPH1, SLC39A14, NCOR2, RFC4, MASTL, DHX15, PRKAR1A, CACHD1, DNAJB5, ATF6, SYNPO, CDK12, EEF2, USP33, ZNF800, HDAC1, HLA-C, VARS1, TRIM33, N4BP2, DEGS1, RANBP1, ARMC10, AATF, PRDX6, ZER1, PSMD13, ZIC3, NSFL1C, VTI1B, ZFPL1, SLC2A1, UACA, SOD2, LIG3, MELK, HECTD3, GLMN, PTGFRN, NUBP2, SMC3, SNRPD3, UBE2C, NCAPD2, CUL2, PBRM1, DHX40, ASCC3, GRSF1, NSD2, STEAP3, CENPL, TUBB8, CLINT1, ABCD3, WAPL, RANBP2, NLN, EEF1G, MYD88, SF3A3, VDAC3, CCAR2, YBX1, PDIA6, KDM5B, PARP12, BOP1, CCDC47, TMEM43, CEP55, ATXN3, NUP35, TUBB6, IMPACT, SLC25A12, ADAM10, KDM3A, IST1, SMARCB1, SEC61G, VAMP3, RPS13, TPI1, TARS1, DYNLL1, ATG3, CDC5L, MVD, AMFR, OPTN, ZCCHC7, CCNB1, BRIX1, SKIL, ZC3H11A, USP13, BTRC, MLH1, MAGED1, H1-0, NSUN5, SLC39A10, LAMTOR1, LRRC59, RAB6B, XPOT, NUP58, ERBIN, HAT1, DIMT1, MALT1, RPS12, SON, PIP5K1A, H2AC6, SPG7, TARS2, FHL2, MKRN2, BAIAP2L1, CNNM3, FUBP3, MEPCE, TOE1, AMOT, PNPLA6, RPS10, RPL3, LUC7L2, POR, HUWE1, MDM4, ATAD5, SCARB2, WDR6, RAD23B, MEAK7, YWHAB, RBM12B, AIP, ELOVL1, PKP2, RMND1, TBC1D15, COPG1, EIF4A3, NT5C3A, RAD23A, GDI2, HDLBP, QRICH1, VIM, ASXL2, SNAP23, EIF2S1, RAE1, LSS, HS2ST1, PLEKHA5, SPTAN1, SCFD2, FBXO17, SMC4, MFN1, GTF2IRD1, DNAJC7, MAGT1, TCEA1, VCP, SHMT2, CACUL1, PALLD, AP2A2, ORC1, MCM10, YIPF3, USP3, OAS3, NFATC2IP, MMP14, NUP107, EMSY, TAPBP, CALML5, SLFN5, RNF114, PSMB2, GNB1, CENPC, NRP1, FAP, GLO1, WRN, CADM4, UBE2O, INTS9, HLTF, PLK2, MVP, HNRNPA0, EXOSC3, SMARCC1, PDZD8, ETV6, PRPF19, H6PD, GET4, RPS27A, RNF25, RHOT1, PPP5C, ERAP1, SMCHD1, CTNNA1, MAGEA4, PAK1IP1, DDX56, USP14, LMAN2, MOCS3, ODF2, SLC38A2, PSMA4, UFD1, BIRC2, DTX3L, ILF2, NAE1, LAS1L, TMEM33, IMPDH2, PSMD14, ZNF780B, DCAF8, FBXO11, TRIM14, UBE3C, NKD2, KDM5C, ZC3H15, ERGIC2, FAS, MDM2, H2BC11, CCT2, EGFR, CCT8, TUBB4A, AFF4, LMNB2, TOMM34, BBS7, LRR1, MXRA8, RNF214, UHRF2, TUBB3, RPL30, GTF3C1, NUP85, CD59, UBXN6, DDR2, BRCA2, FABP5, RIPK1, IMMT, POM121C, FBXO30, HNRNPM, SUN1, DCBLD1, POLE, JMJD1C, PCNA, POLA2, GLE1, PPIA, RNF111, SLC1A5, CKAP2L, PLEKHG4, HSPD1, PDE12, TIGD1, ATL2, U2SURP, EXO1, RAB34, UBE2R2, RHOA, RSF1, STUB1, TAP2, SKIC3, EP400, RACGAP1, DHX9, TTF2, KIF2C, NOB1, SLU7, LMCD1, BRCA1, WIPI2, EFTUD2, FLNC, UBR5, ZMYM3, AQR, NCAPH, PRMT5, BCAM, NSMCE2, TOLLIP, CDC23, HSD17B11, ABHD12, FBN2, RIMKLB, ANLN, TIMELESS, TXNL1, ATP6AP1, ATAD2, NCLN, ITGA2, RAVER2, PRICKLE3, CKAP4, HDAC2, PTK7, KLHL7, PRPF8, DIS3, ESCO2, NGLY1, COPS3, LEMD3, ORC6, RPL10, EZHIP, STIP1, CDC7, CHORDC1, KDM3B, PODXL, SEC16A, NACC1, ICAM1, PYGL, CDCA2, FKBP5, GNAS, EIF4A1, SIRT1, CBS, PSMA6, HSD17B4, HK1, ZNF770, PRR14L, KBTBD2, SPOP, SRP68, RBCK1, ZSWIM8, C1GALT1, HERC4, DDB2, KBTBD4, PARP1, NEIL3, XRN1, DNAJA1, MOGS, ADPGK, DLG1, UNC45A, UHRF1, TRIM25, OSBPL8, CDC45, PBK, UBASH3B, ERLIN1, FLII, RRBP1, RNF19A, PIK3R4, BLM, RGPD5, TUSC3, DTL, SUMO2, DHCR24, MARF1, AP2A1, MICALL1, EIF3D, USP22, IGF2BP2, TOP2B, TENT4B, SMC6, CXorf38, DDB1, POLR2C, RTN3, ANKLE2, RPS6KA1, ZNF652, RPA1, RBM7, FMNL3, LDLR, NELFCD, GREB1, SRSF6, RRAS2, HSPH1, NIFK, CUL4B, NUP88, ARID5B, NEMP1, CCDC50, KARS1, UBA1, SLC5A6, INTS3, MCAT, MKI67, ERCC4, SREBF1, RCC2, BUD31, SETX, RBBP8, TRIM56, CALCOCO2, DTWD2, RAD21, BAZ1B, RBM22, DDX47, EXOSC10, SLC25A13, RHOT2, SPRTN, BRAT1, RPL13, PELP1, FASTKD1, KIRREL1, ACLY, ZFR, ASXL1, FEN1, PDLIM5, NAF1, RAI14, FBH1, TPR, TRIM49D1, NUP188, PSMC1, ADNP, DRG1, RNMT, BCAT1, GNAO1, SYMPK, PEX3, PHF6, NOC3L, UBAP2L, TRRAP, LASP1, UGGT1, FKBP4, ANXA6, ALDOA, NAT10, TNPO1, LIMD1, EPB41L5, KHDRBS1, OFD1, RAB8B, PGK1, C6orf89, NF2, RINT1, LMAN1, SRP54, ESYT2, DNA2, SENP1, PCM1, PSMB3, CCN1, SGCB, MSH2, GTF2I, RAB31, ADI1, SUMO1, UCHL5, PIAS3, PSMD2, CYRIB, RPL15, PLAA, KDM5A, PPIL2, SSR4, CLTCL1, UBL7, NELFB, PLEC, TRIP12, NOL6, PRKRA, RPL17, POLR1A, LRP1, TBL2, NUP155, TBC1D1, RPSA, ITCH, RNF20, ORC3, TKT, CDCA8, XRN2, ACSF3, EIF2AK2, RAB11FIP5, TDP2, NRAS, ADSL, DUSP3, SCAMP2, MTREX, ABCE1, HSP90AA1, CCT3, SH3RF2, PIGS, EIF2S2, RSL1D1, RPL24, MIB1, NUP160, IGF2BP3, FXR1, GJA1, ARMC6, TRIM21, NPLOC4, FOXG1, MT-CO2, FLNB, MRC2, TUBB4B, RPS3A, AHNAK, WWP2, RCC1, SHCBP1, PARP16, TTC4, MYOF, SQLE, H3C15, PPFIBP1, KIAA1217, GOT2, ZBTB40, LDHB, UBLCP1, APP, PSMD8, MYO1B, USP28, WDR70, XBP1, PAF1, POLR1B, EIF3H, UTP6, NUP210, GRN, NUP98, GART, WDTC1, EXOC5, FDFT1, LEMD2, MCM4, AXL, ITPR3, RPS14, YARS2, NAP1L1, TCEAL4, RPL7A, ZNHIT6, OTUB1, GGA2, JAK1, IGF1R, PGRMC1, MTCH1, CAD, ATF4, RRM1, TGFB2, NOP58, ECPAS, TUBGCP3, CNN1, ADH5, NUP133, GOLGA7, DDRGK1, U2AF1, BLZF1, EIF2B5, RNF31, PHIP, FAM111A, BRAP, EHMT2, LRRC42, WDR46, P4HA2, CBLL1, HBP1, PHRF1, LRCH3, SYNJ2BP, DDOST, TPX2, TTC27, MYL6, TSLIG3A, PDCD6IP, HGS, CHTF18, FRMD6, AKAP10, DARS1, RNPS1, UBE2Z, GNL3, MET, PEG3, H2AC18

Column: 41467_2022_30376_MOESM13_ESM.xlsx-Supplementary_Figure_7b-Gene_names
Genes (568): AKR1A1, HDAC11, GLA, FKBP8, ADAM9, UGDH, CSNK2A2, KDM4B, TRIT1, CASP2, RIPK1, YES1, PTPN2, QPRT, DHPS, ETNK1, PPIA, BCAT1, BRCA1, FYN, UBE2T, HSD17B10, TARS1, CSK, TOP2A, RDH11, P3H1, ACAT1, PMVK, UBE2R2, PFKFB3, PRDX2, GMPS, UCK2, FAR1, SENP1, KYAT1, PPT1, DDX3X, C1GALT1, TXNRD2, HSD17B7, AURKA, GSTP1, NUDT5, AFG3L2, PPIL3, NARS1, UBA1, MVD, CERS6, NAPA, STK4, TYK2, BTD, ACACA, CAMKK2, AHCY, IDE, ATP8A1, MOCS3, PARP2, MAPK8, GFPT1, CFD, FARSA, PPP1CC, CBS, P4HA2, PARP4, EXT2, CDK2, HUWE1, DNMT1, PTPN7, ZMPSTE24, PRDX6, PCMT1, PRKAA1, NAMPT, AOX1, PARP14, GNE, TRIM5, SLC20A1, CAD, UBE2C, DPM1, CUL3, RECQL, UBE4B, CASP7, PTPN13, RDH14, PTRH2, DDX6, MGA, DAXX, ACOT7, HEXB, NNT, MTMR6, CDK1, PPP1R12A, SRM, AGL, PHKA1, MAT2A, GSR, FDFT1, SENP5, METTL2B, XPNPEP1, PLK4, SPOP, CLK1, GSK3B, EPHB2, UBE2V1, MAP2K1, C1GALT1C1, ILK, FDPS, EP400, UCHL5, PIP4K2C, ATP7A, PPA1, FARSB, CAPN5, UCK1, ALDH9A1, CDC7, ACOT2, PLCD1, KAT8, ODC1, PTPRK, CDC25B, CNP, PSAT1, CDK6, PPME1, SLC27A4, ACSL4, NSUN2, PIP4K2B, BUB1, NT5C3A, TTK, GANAB, MAPKAPK2, HECTD3, CDK17, SHMT1, GUCY1A2, STK38, HSPA8, ENO1, PDXK, CPD, PPID, CTSD, DHCR7, TRMT5, PRMT8, LIG4, MTHFD2, DHFR, NANS, FAS, KATNA1, PIK3C2A, MAPK1, ADAR, UBR5, PARP1, UPP1, GCLM, PTPN12, PIN1, RRM2, CDK9, GART, PAFAH1B2, GALNT2, ABCD1, UVRAG, TENT4B, BUB1B, OCRL, HARS2, YARS2, LARS1, CAT, POLL, TAP1, NQO1, TPP2, UBE3A, SOAT1, PRMT7, STK3, ELAC2, DUSP9, LYPLA1, BRIP1, KIF18A, ACSL1, MAN1B1, UMPS, SULT1A1, PLD1, AK6, MGRN1, SMPD4, DDX5, P4HA1, HMOX1, HSD17B4, GGH, PRKCD, MTHFS, DGKE, RABGGTB, NTMT1, EMG1, TKT, CYP51A1, PLOD3, B4GAT1, JAK2, SMARCA4, LGMN, HDAC1, LBR, FER, ATP2C1, TK1, PAPSS1, YARS1, QSOX1, BMPR1A, KDSR, MMP7, DHCR24, ACLY, GPX7, NAPEPLD, PKM, MET, UBA3, ZDHHC17, HARS1, UBR1, PNP, PLOD2, GALE, PTPRF, FASN, CBLB, ALDOA, CYB5R3, HSD17B12, PTPN1, POLI, HMGCR, BACH1, PTPRG, ACO1, GSTM3, CDK12, CDC34, LPCAT4, PPIB, RAF1, JMJD6, NME1, NT5C2, ATIC, UBE2E1, DCK, CDK11B, ALKBH2, PRKCZ, PPP5C, ALAS1, IDH1, PTPN11, PTPN23, HDAC2, CDKL1, B4GALT4, CERS2, DGKA, CTH, SBF1, ALOX5, STUB1, PLSCR1, PTK2, POLD1, ASNS, PRMT1, BLMH, CMPK1, CAMK4, TUT4, RDH12, TYMS, RRM2B, JAK1, NNMT, LIMK2, PPIL1, GAPDH, NUDT1, TNKS, METAP1, DROSHA, HAT1, EIF4A3, MPST, LDHB, MTHFD1, UCHL3, ADK, INPP5A, CDK5, G6PD, FTH1, PON2, ATP2B1, TPST2, PRMT5, CA12, PPIE, TEP1, EPHA2, PRDX5, NMT1, HPRT1, CDC25C, PDP1, PCYOX1, ATE1, ADA, INSR, ACSL3, ADO, PLK1, LSS, ACVR1, SELENOI, TRIM25, P4HB, KDM5C, PDE5A, ACOX1, CHEK1, ALG8, WWP2, ARIH1, PPP1CA, ITPA, POLH, COMT, PRP4K, ACOT8, KHK, TRNT1, NAT1, MAP2K3, IDI1, GPAT4, TMLHE, NEDD4, PIP5K1A, CASK, ADSL, NEK2, TRMT6, KDM1A, TGFBR1, ALDH2, MAP2K7, SND1, HK2, PRKACB, TOP1, GPI, GDPD1, ACAT2, GALT, PRKCH, NSD2, GLUL, DHX9, MAPK7, FADS2, KARS1, MDM2, TXNRD1, ABCB1, PIK3C2B, KIF11, PMM1, P3H2, IMPDH2, TYW2, ITCH, IGF1R, DHRS3, DDR1, ACSS2, DTYMK, PIK3C3, MTMR12, NAA50, DOHH, FPGT, POR, AASDHPPT, MTAP, GPX8, ATG14, ENO2, LOXL2, NAA15, PRKCI, SGPL1, CASP8, ALDH3B1, GNPAT, UBE2G2, CTSZ, GSS, JAK3, MTMR8, SMURF2, CAPN7, CAPN2, ACY1, ROR2, UNG, MAPK3, LYN, GALK2, ALG2, GET3, CASP3, INPPL1, LPCAT1, PAN2, CRYZ, CNDP2, PTS, GGCX, PLCE1, METAP2, EGLN1, ACP1, OGT, SPCS2, UGP2, LTA4H, ERBB2, AXL, CHUK, SCD, ATP6V0A2, UBE2N, PAM, CAPN1, EPRS1, GALNT7, UBE2V2, SENP7, IRF2BP1, RPS6KA1, ADAM17, RRM1, SETD2, CMTR2, CSNK1A1, SGMS2, AK4, TGFBR2, HMGCS1, TGM2, MAP2K4, PYGL, SPC25, LIG1, AMFR, GLUD1, KMT5A, MTHFD1L, SPTLC1, PRDX1, VARS1, PDE10A, DPP3, TPI1, CPA4, OGA, STK17B, PRKCQ, PPIG, CARM1, CBR1, SCP2, LIG3, DUS2, ALDH7A1, ASL, SDSL, LPCAT3, TYRO3, HK1, MAPK6, DNMT3B, UBA6, PDGFRB, CDK7, PUS1, MAP2K2, PMM2, TOP2B, PGM3, TRIP12, PTPRJ, USP5, PHGDH, PLAT, ALG9, KDM4A, IRAK1, PTPRS, NAGK, WRN, PAPSS2, AASDH, AKR1B1, BPNT1, PREPL, PRKCA, CGAS, FES, MSRA, MTPAP, DDB1, DGKD, NEDD4L, PLK2, RNGTT, PKN2, PTPN14, TNK2, WWP1, EGFR, PPIH, IMPDH1, APEX1, ASS1, MVK, AGPAT5, CDK4

Column: 41467_2022_30376_MOESM13_ESM.xlsx-Supplementary_Figure_7d-Gene_names
Genes (39): UBE2R2, MDM2, WWP1, NEDD4, UBE4B, SMURF2, AMFR, ARIH1, TRIM25, UBE2T, PAN2, TRIM5, UBE2V2, NEDD4L, UBE3A, CBLB, HECTD3, UBE2C, UBA3, WWP2, UBE2G2, ITCH, UBA6, STUB1, UBE2E1, UBR5, UBA1, UCHL5, MGRN1, BRCA1, UBR1, UBE2V1, CDC34, TRIP12, UBE2N, IRF2BP1, USP5, UCHL3, HUWE1

Column: 41467_2022_30376_MOESM13_ESM.xlsx-Supplementary_Figure_8a-PG_Genes
Genes (599): TTN, GPAT4, UBE2N, ALKBH2, ACOT8, RDH10, IP6K2, PTPN3, ACP1, GLUL, KAT8, STUB1, GLA, GSTP1, BUB1, UMPS, RNGTT, GANAB, CGAS, UGCG, SETD2, TYRO3, PIK3C2B, CAMK2G, EPHX1, TGFBR1, DDB1, SENP5, TPI1, WARS1, ALG8, HSD17B4, PPIL1, ACOT2, UBE2T, KDM4B, PLK2, QPRT, ENO1, SMARCA4, CDC7, FAR1, PDIA3, ALG11, SND1, CDK5, P3H2, AMFR, PGAM1, ATP2B1, HDAC2, PIP4P1, SELENOI, MPST, UBE4B, ZDHHC17, CPE, HSD17B3, ACSL3, NARS1, HUS1, PIP4P2, UBE2K, UBR1, POLH, CDK11B, FARSA, KAT2A, PRDX6, EIF4A3, ACLY, FTH1, DUSP1, FARSB, ABCB1, PMM1, NAA40, QTRT1, PSAT1, INPPL1, TPST2, NMT1, ECE1, AOX1, SRM, SCP2, EMG1, SGPL1, PPA1, PDXK, SETD1A, ADSL, PRKD2, ASNS, HSPA8, CHEK2, AXL, ACSL4, DHX16, CASP2, UBE2H, LPIN1, MTPAP, KARS1, BRCA1, BCAT1, ODC1, LTA4H, EPHB2, TGFBR2, CERS2, PNP, CPD, MBOAT2, GFPT1, TRMT1, NUDT1, P4HA1, RRM1, UBE2S, PYGL, TOP1, RPE, RRM2, PTPN12, UROD, HDAC8, TRIM22, PTPRF, ADPRS, RDH11, DDX5, MTMR14, TENT2, IMPDH1, CLK3, IDE, PAFAH1B2, NSUN2, CAPN1, ELOVL5, ERBB3, HARS1, RDH14, PTPRK, IGF1R, KATNA1, CDK1, CYB5R3, BRIP1, DCP2, UPP1, ALAS1, CNP, ACVR2A, RNF111, CSK, SDSL, GGH, ETNK1, P4HA2, MSRA, RAB21, PKN2, BUB1B, G6PD, ASS1, SMS, GPI, MDM2, FYN, CAPN7, NEU1, MBTPS1, CASP3, MTHFD1L, EP400, OGT, CLK1, ATE1, NAPEPLD, CYP7B1, PPP1CA, AK6, UBE3A, UCK2, MVK, HSD17B12, LOXL2, HSD17B10, SENP3, KMT5A, CDK2, TUT4, SBF1, DCXR, XPNPEP1, CA12, DHDDS, GGCX, CHEK1, PRKACB, DNMT1, NAMPT, EPRS1, CBR1, TK1, PPIH, HDAC6, TOP2A, PTRH2, GUCY1A2, ADK, GSTM4, PAM, DAXX, MAN1B1, COMT, TRDMT1, GNPAT, PRDX1, DHFR, PTPN14, TKT, ATIC, POLI, BLMH, RECQL, P4HB, CDC25C, GMPS, DICER1, CDKN3, BTD, RRM2B, GNE, PRMT2, KDM5C, MAT2A, ACOX1, ILK, ALDH1B1, TTK, PDE8A, FDPS, UBE2C, ACY1, CAD, PARP2, PLD1, KYAT3, HUWE1, APEX1, GSTM3, LSS, OGA, DPM1, HECTD3, RIPK1, PRDX2, BMPR1B, PRKCI, CTH, TXNRD1, GDPD1, PLK1, DCK, PIP5K1A, PTK2, ALG9, CPA4, DDR1, KIF11, PARP4, ALOX5, PTPN1, PTPRJ, MGRN1, PTEN, GYS1, NUDT5, PRKCH, JAK3, SOAT1, CHST3, AASDH, NEIL2, POLD1, CDK7, GAPDH, ATP7A, EP300, AHCY, UBE2V2, NNMT, TRMT6, CNDP2, NT5C2, CASP4, UBR5, KDM1A, SEPHS1, MTHFD1, GSTO2, TOP2B, MTMR8, ADAT1, GNPDA2, LIMK2, YES1, LDHB, PIK3C2A, CHST12, CTSL, PTPRS, PDHA1, CAPN2, PPP1CC, MTAP, ACAT2, FGFR4, INPP5B, CDK10, AASDHPPT, RPS6KA1, TEP1, AKT2, LIG1, GCLM, ELAC2, DDX3X, ACACA, PIKFYVE, CSNK2A2, SMPD4, ALDOA, VARS1, PLOD3, GSR, CS, IDH1, MAP2K7, SENP7, PTPN2, ASPNAT, DCPS, GCSH, GGPS1, SPOP, ITPA, ACVR1, VARS2, HAT1, TRIP12, PPIA, ALG2, MOCS3, GET3, LPCAT1, DHODH, AGPAT5, WWP1, DGKA, DROSHA, OAT, DPP3, LGMN, GALNT7, FKBP8, IDI1, USP5, GPX8, NANS, LPCAT4, LARS1, YARS1, GART, SMURF1, PTPN9, HMOX1, RABGGTB, PTPN21, HK1, MAPK8, TYK2, PMM2, SHMT1, METAP2, IRAK1, EPHB4, WRN, TARS1, EGLN1, DNMT3B, CSNK1D, SPCS2, PTS, ITCH, ENTPD6, TENT4B, CUL3, SULT1A1, TYW2, PTPRD, STK3, CAPN5, IMPDH2, RAF1, CAT, AKR1A1, MGA, BLVRA, GSS, ATP6V0A2, P3H1, CASP7, OGG1, TRMT5, UBA6, NAPA, LIG3, EGFR, AKR1B1, UBE2R2, PPID, CASK, PLAT, ACOT7, WWP2, KIF18A, DGUOK, PTPN13, ASL, BAP1, AFG3L2, PREP, ST6GALNAC5, GLO1, FER, PRKCA, PCMT1, FDFT1, JAK2, CASP6, PIN1, PANK2, DNMT3A, CSNK1G3, IKBKB, DHX9, ACO1, HMGCS1, UBE2G2, PTPRG, BMPR1A, EXT2, MTMR12, TAP2, LIG4, DUS2, TNKS, ALDH1L1, JMJD6, CHUK, NPR2, GPAT3, SMURF2, CDK4, FASN, MYLK, CDK9, QSOX1, MTHFD2, DHPS, NEK2, METAP1, UBE2V1, ZDHHC2, PPIL3, PTPA, HPRT1, SPC25, ATP2C1, LPCAT3, CMTR2, CDK6, PGM3, EPHA5, ATP7B, CBLB, HDAC1, PTPN23, PDGFRA, ARAF, SLC20A1, FGFR1, PPP5C, GLUD1, SPTLC1, OCRL, PTPN11, MAPK6, PPP1R12A, DGKD, NSD2, CDC34, ERBB2, BACH1, EPHA2, ADAR, TKFC, UBE2D3, PON2, PRMT7, UBA1, PRDX5, DUSP9, DDR2, FAS, PKM, DHCR24, TMLHE, DGKE, GALNT2, PMVK, HMGCR, GMDS, MAT2B, UAP1, ALDH3B1, JAK1, PPIB, NAA50, PPM1A, GNPNAT1, AURKA, ADAM17, COLGALT1, ARIH1, UCHL5, PARP14, CTSB, PRMT1, STK38, ADAM9, CDC25B, NT5C3A, CRYZ, SLC27A4, PRKAA1, PRCP, CERK, CDA, GALE, HMOX2, CYP51A1, DUT, TRIM25, GPD2, MAP3K6, PPT1, PLOD2, LYN, HSD17B7, ZMPSTE24, FES, ACSL1, PDGFRB, PRKCD, PRMT5, NEDD4L, ALDH2, TNK2, NAA15, PARP1, AGL, LBR, ALDH9A1, KDM4A, CSNK1A1, TRIM5, NTMT1, KDSR, MAP2K3, GSK3B, NEDD4, TYMS, UBE2E1, SCD, PHGDH, PUS1, PLCE1, NQO1, TXNRD2, MAPK1, SPTLC2, PAPSS1, FADS2, CSNK2A1
